Paper: PMC6904475
Source: Rummagene, which extracts columns of genes from supplementary tables. Genes are given as human symbols even where the study used another organism, and not in the table's order.

Column: 41523_2019_Article_142.nxml--Gene
Caption: genes which may be involved in the development of breast cancer, using the I-SPY **1**  Gene correlations with AR in I-SPY 1, METABRIC, TCGA, and the triple negative (TN) cohorts of METABRIC (METABRIC TN) and TCGA (TGCA TN)FOXA1GATA3AGR2PIPCA12ESR1PGRTOX3MUC1DHRS2ITGB5CCND1RETERBB2ERBB3ERBB4ADRA2APTGER3GHRADRB2TNFSF10KRASPTENCDK6EGFRPTGFRFOXC1MYCHORMAD1SERPINB5SOX10ELF5VTCN1SOX6SOX8TUBB2BKITKRT5KRT14FOXP3RARRES1CXCL9CXCL10STAT5ASTAT1CTLA4PSMB9LCKCD2PDCD1TOP2APARPi−7CRYAB
Genes (52): ADRA2A, ADRB2, AGR2, CA12, CCND1, CD2, CDK6, CRYAB, CTLA4, CXCL10, CXCL9, DHRS2, EGFR, ELF5, ERBB2, ERBB3, ERBB4, ESR1, FOXA1, FOXC1, FOXP3, GATA3, GHR, HORMAD1, ITGB5, KIT, KRAS, KRT14, KRT5, LCK, MUC1, MYC, PDCD1, PGR, PIP, PSMB9, PTEN, PTGER3, PTGFR, RARRES1, RET, SERPINB5, SOX10, SOX6, SOX8, STAT1, STAT5A, TNFSF10, TOP2A, TOX3, TUBB2B, VTCN1
